Paper: PMC8122664
Gene lists read by software from the paper's tables and supplementary files (Rummagene). Names were converted to human gene symbols, whatever the organism studied; row order is not kept.

Column: ijms-22-04372.nxml--Abbreviation
Caption: Qiagen. The quantitative real-time polymerase chain reaction (qRT-PCR) was carried out using TaqMan probes (**Table 2**)  List of TaqMan probesGAPDHVIMCD44NQO1HMOX1ALBCD68
Genes (7): VIM, CD68, NQO1, CD44, HMOX1, GAPDH, ALB
